Gene lists read by software from the paper's tables and supplementary files (Rummagene). Names were converted to human gene symbols, whatever the organism studied; row order is not kept.

Genes (24): FYN NRP2 MMP9 VEGFA NTN1 COL9A1 AGRN SEMA6A GDF7 LAMB2 GSK3B SLIT1 SPP1 TGFB1 CXCL12 BDNF DVL1 PTEN PLXNA4 WNT5A ROBO1 EPHA2 MACF1 GPC1
Column: ijms-26-09082.nxml-Table_1-Gene_Symbol

Paper: PMC12471282
